Source: Rummagene, which extracts columns of genes from supplementary tables. Genes are given as human symbols even where the study used another organism, and not in the table's order.

Genes (105): HHIP, FZD8, WNT8A, APC, EIF5A, WNT10A, TCF7L1, FOXO3, LATS1, LEF1, PTCHD1, ESR1, TCF7, WNT9A, PTEN, SFRP4, GLI2, FZD5, IFT52, FOXN1, CCN4, FOXE1, GREM1, CCND2, FGF9, DVL1, LATS2, BMP4, PRL, FZD1, FZD7, DAAM1, WNT3, GAS1, PTCH1, SLC2A4, MTSS1, BMP2, JUN, FZD2, GSK3A, IHH, DVL2, AXIN1, FGF4, FGFR3, GSK3B, SMO, FZD6, HHAT, CSNK2A1, PTCH2, RHOA, WNT8B, FRZB, MAPK8, DISP3, CTNNBIP1, WNT7A, WNT3A, GLI3, WNT7B, CTNNB1, SHH, WNT4, RAB23, FZD4, BMP6, SLC2A1, SLC2A3, CCND1, FZD9, WIF1, WNT2B, AXIN2, BMP8B, DISP2, DHH, WNT5A, SFRP1, ERBB4, CSNK1A1, PGR, WNT1, WNT10B, SUFU, BCL2, MYC, WNT16, WNT6, PRLR, PTCHD3, WNT11, WNT9B, WNT5B, TP53, TLE1, MMP7, DISP1, BMP7, WNT2, GLI1, BMP5, MAPK1, VEGFA
Column: mmc1.docx-1-Gene_symbol

Paper: PMC11031728
